Paper: PMC6261360
Gene lists read by software from the paper's tables and supplementary files (Rummagene). Names were converted to human gene symbols, whatever the organism studied; row order is not kept.

Column: v1.xml-Table_1-Unnamed_1
Genes (17): ACVRL1, AKT1, CCBE1, ENG, FOXC2, GATA2, GNAQ, KIF11, KRIT1, PDCD10, PIK3CA, PTEN, RASA1, SOX18, STAMBP, TEK, VEGFC
